Gene lists read by software from the paper's tables and supplementary files (Rummagene). Names were converted to human gene symbols, whatever the organism studied; row order is not kept.

Genes (49): ACO2, ADSS1, AK2, ATPAF1, BUD23, BUD31, CDK8, CFDP1, CHD2, DLD, DLST, DSCC1, EIF4G1, FH, GATB, H2AX, HIRA, IDH1, IDH3A, IDH3B, LSM7, MAP2K4, MAPRE1, MDH2, MED1, MED12L, MED13L, MRPL35, MSRA, NFYA, NFYB, NSFL1C, NSUN2, OGDH, PC, PEMT, PISD, PITRM1, PNPO, PUS3, SDHA, SDHB, SDHD, SUCLG1, TMEM165, TUFM, UBR1, UQCC1, VAPA
Column: 2235.nxml--Human_orthologue
Caption: first set of 110 mutants contained those exhibiting strong fluorescence in ≥15% of cells (**Table 1**)  S. cerevisiae genes whose deletion led to a strong increase in Aβ42-GFP–associated fluorescence, together with the respective localization of fluorescenceCHD2HIRAH2AFXCFDP1PEMTPNPOPISDVAPAACO2ATPAF1UQCCPITRM1FHNFYANFYBIDH3BIDH3AIDH1OGDHDLSTDLDSUCLG1MDH2MRPL35PET112LPCSDHASDHBSDHDTUFMPUS3TMEM165LSM7MED1NSUN2MED12LMED13LCDK8EIF4G1DSCC1MSRAADSSL1AK2MAPRE1NSFL1CUBR1WBSCR22BUD31MAP2K4

Paper: PMC4116298
